Paper: PMC7914837
Gene lists read by software from the paper's tables and supplementary files (Rummagene). Names were converted to human gene symbols, whatever the organism studied; row order is not kept.

Column: biomedicines-09-00160.nxml--Soluble_Factor
Caption: Therefore, taken together, this finding verifies that functional signaling is impaired in diabetic ADSCs. **Table 1**  ADSCs’ secreted factors and their role in angiogenic wound healingIL-8MCP-1PAI-1uPAVEGFANGAng-2Ang-1TIMP-1PEDFTSP-1
Genes (7): SERPINF1, SERPINE1, THBS1, TIMP1, CCL2, ANG, VEGFA
